Paper: PMC9763427 (part 5 of 5)
Gene lists read by software from the paper's tables and supplementary files (Rummagene). Names were converted to human gene symbols, whatever the organism studied; row order is not kept.

Column: 41598_2022_24790_MOESM4_ESM.xlsx-In_vitro_vs_In_vivo-Unnamed_3
Caption: intersection, as well as details regarding functional terms identified, are described in Supplementary Files **3**  Supplementary Information 4
Genes (846): PLEKHA2, ACTA2, ITPKC, PTGER4, MB21D2, ARHGAP42, DEGS1, COPRS, SQLE, ARHGAP10, STT3A, TLE1, RPL28, COL11A1, DVL1, FOS, RPL18, IGF1R, PTBP1, ABCG1, NRG1, NAB2, CYTH3, SWAP70, TSHZ2, EIF4A1, BDNF, ABLIM1, ADAMTS1, CILK1, PPP1R12A, KDM5B, PIEZO2, LAP3, ITGA2, RND3, TPM2, GPAT3, OSBPL1A, NEFM, SLC38A1, RASL11A, PDCD6IP, TOR1AIP2, TNS2, COBL, CCN1, TMPRSS7, CDC42BPA, ACTR3, SYNPO2, ADA, PRSS23, PIAS3, SNAI2, IL11, PLIN2, ELP3, SENP6, FN1, MYLK, EIF4B, GREB1, ADAM33, ZEB1, HIF1A, PDZRN3, PPM1G, HSPB8, SUN2, ADAMTS5, XPNPEP1, BACH1, ARL4C, ARHGAP31, BRINP2, NSMCE1, CACNB2, RPL14, RIOX2, CHST2, SNCAIP, TRNAU1AP, SYVN1, GLYR1, TOM1L2, ARHGEF12, ABR, RPL32, AFDN, SRGAP1, HDAC7, CYP1B1, GLRX, ST6GALNAC4, BLOC1S2, TRIB2, NXPH3, SLC46A3, DOCK5, PLB1, IRAK2, SMS, DOCK10, CTNNAL1, CLDN1, ACTG2, CCND1, NCALD, USP43, TBC1D1, WNT5A, DNAJB4, PTX3, SSR4, SUN1, FBLIM1, ACO2, PPP2CB, IDH3G, LIPG, LRRK2, RIC1, GMPPB, PTPN22, PATL1, SLC12A6, FBN3, CREM, ATP13A3, INSC, TRIO, CHST9, GALNT1, MCAM, MLEC, LDLRAD1, CFDP1, LDB2, C19orf44, RGS2, PRKAR1A, LIMS2, JAG1, PCSK6, RPS4X, TENT4A, HIVEP3, RPS19BP1, AUTS2, GADD45B, HAS2, IFRD1, ACTN1, MIMS2, ROCK2, GPAM, CDC42EP1, FAM20C, ACVR2A, TOX, TNC, PKP2, CCDC43, MYH11, MYH10, ABL2, PAPPA, TNFAIP2, FOXP4, HSPA4, RPL12, RPL7, BNC2, TNFAIP8, CYP2J2, KLHL3, TOB1, STK38L, MYL9, TRPM6, TSHZ1, MBNL2, TTPAL, A2M, ACP3, SPDL1, CTTN, ASTN1, DHDDS, FRMD4A, DNAJB1, GPX3, SOX5, PCSK1, SIRT5, ADGRL3, MDM4, EXO5, TJP1, MTMR14, DAAM2, MAP1A, PDXDC1, CALR, USP11, FSTL1, ATL3, NCK2, PIR, PLEKHG1, SIN3B, VCL, MEIS2, NGEF, DOK1, CERT1, MYO1D, PLPP1, PAG1, PHEX, ADGRA2, DST, PLK2, MYOF, WWC3, SMIM3, LMO4, SLC25A11, PGM2, C1orf198, POGK, XIAP, LRRFIP2, CRLF3, MBNL3, FSCN1, BMF, PTPN12, MYH9, PBX1, TMEM70, TTYH2, C1QBP, SCRN1, FOXK1, ZFAND5, SPATS2L, ZBTB20, PDE4B, PNPLA2, DIP2C, ACTB, PPTC7, MPDZ, PPP1R13B, EEPD1, HIVEP2, RBM20, NEDD4L, YTHDF3, SLC25A25, BNC1, CHCHD2, PEAK1, CDCP1, ZNF445, TMEM201, MUC1, PIK3CA, CLIP1, WASF3, TRAM2, NAV3, EHHADH, RCSD1, ITPKB, NTN1, PRKAG2, DYRK2, ROS1, MIDEAS, RBMS1, PDP1, PPP1R16B, ERN1, RNF19A, FBXO11, IPO5, NCOA7, SEZ6L, DAPK3, ODR4, CRIP2, SEMA3C, FIBIN, TAGLN, PER3, ZYX, MME, KCNK6, PRRX1, CD9, ARHGAP23, PXN, EIF2AK4, JCAD, FST, RPL23, STAC, DAB2, FYN, PDGFC, NMU, DPYSL3, ECE2, MRAS, NEFL, ZBTB18, SUOX, NTN4, DSTN, TGFB2, COL8A1, PHC2, PALD1, CGNL1, MDM2, MED28, KDELR3, TRAF5, DSEL, RSPO1, FAM3C, OSMR, SAMD11, CNN2, SH3BP5, ACTG1, CDK8, RXRG, ANKRD1, CPNE7, SH2B3, ITGB5, ACSL1, FNDC3B, WDR19, TRMT1L, KLF5, ACSL4, CALCA, CORO1C, HGF, SEZ6, INTS6L, CXCR4, GFPT2, GLS, GOLGA7, KAT2B, RCN3, DCTN4, FHL3, KLF9, EGR1, NOVA1, EMP1, SMARCC1, PTP4A1, PDE10A, NACC2, ANXA2, SERPINB8, KCNE4, MAPK6, GPD2, CCNJ, GPSM2, HHIPL1, TCF7L1, UBA1, ALCAM, MEST, SETD7, FZD1, ZEB2, MAP1B, PPM1A, CD2BP2, IPO7, MSRB3, DDAH1, NUDC, NUB1, RCAN1, SRF, PKDCC, FGF5, TCF20, TGFB1I1, GZF1, TMA7, KBTBD2, PRICKLE1, ADM, RHOB, PLAC1, HACD1, HOXA11, APBB1IP, MEX3C, LGALS3, TSC22D2, THBD, CASKIN2, TTC9, SGCA, MBTPS1, ANOS1, NSMAF, IMPA2, PICALM, TGFB3, ANKRD6, KCNG1, GLUL, ROBO2, LPXN, CALD1, PCDH1, GALNT16, TJP2, MFHAS1, TIAM2, ROR2, ARHGAP22, MAP2K3, PTK2, IL1R1, SELENOS, LOXL1, C3orf70, FOSL1, CFL2, SOAT1, IRX3, CXCL10, PTGES, FBXL5, P4HB, ADORA2A, KLHL26, PTPN2, BEND7, DOCK4, BHLHE40, FGFR1, BASP1, LMAN1, OGN, SCN8A, SNAP25, ZBTB10, RPL27, UACA, PSENEN, RPS6KA3, CDK16, CCDC88A, DCUN1D4, ADAM17, TGFBI, SIRAL2, HDAC4, UTRN, SAC3D1, MYBL1, ETV5, CLIP2, P3H4, LRRC3, STX8, TPR, YES1, ZBED5, ILK, UBB, INSIG1, PKNOX2, FNBP1L, ADAM19, SLC5A6, HDAC9, SYTL1, SAMD9L, SLC22A3, ANKRD28, LARGE1, ARID5B, GDF6, ID3, KCTD10, SLMAP, MYLIP, MON1B, RPL13A, PPFIBP1, TUBB6, PTH1R, MAP2, STK24, TBL1XR1, PTGR1, PCNX4, NUCB2, ABRACL, ANXA1, NUMBL, MTHFD1, GYG1, SMURF1, RPL10A, RAPGEF2, RPS11, CNBP, PMEPA1, COL16A1, GADD45A, HEPHL1, PTGS2, NIPAL1, ARHGEF17, FAT2, KCTD15, PDIA5, SFRP2, DCLK1, AHNAK, PRKCI, FHL2, FRMD4B, RIPOR2, PLEKHG2, CHST15, PRKAG3, PDE7B, SLC35F5, CSF1, HDAC5, WWC1, NINJ1, BICC1, ZNF804A, ZNF503, PAPPA2, CAMK1D, TOMM40, ATP8B1, RPS6, ARAP2, CAB39, TNRC6C, PRPF8, H2AZ1, RTN4, REV3L, JUND, IL4R, CTR9, PRDM1, GNAI3, GCNT2, MICAL1, SLC25A20, EGR2, SHOX2, UNC13B, AHRR, MICAL3, DUSP1, SAMD8, VGLL2, ATP6V0A1, INA, OGT, GLI3, KLF11, SLC1A4, SRPRA, CDR2, CPT1A, SYNE1, EEF2K, RPL17, NCKAP1, CX3CL1, LIF, ST3GAL6, SERINC5, PRICKLE2, ACAT1, LMO7, PPFIA4, FRMD6, PER2, CAMK2D, KLF10, VEGFD, PLAU, TSPYL2, MGAT5, AZIN1, SPG21, INPP5D, LHFPL4, PTGS1, TENT5A, SYTL2, MRTFA, HIP1, CREB3, PELI1, DENND5B, ANGPTL4, MYO1E, EHD1, NR4A1, SERPINE1, ADRA2A, TXNRD1, EMC7, PRAG1, SMTN, ATP1B1, FGF10, STK17B, IL17RD, EDEM1, HECTD1, PLXNA2, MSC, CNNM2, ALDH18A1, ERBB2, SNX9, MEGF6, ASPN, IRF5, HK2, ADCY7, WSB1, NETO2, TUFM, B3GALT1, SPOP, SRM, TMEM120B, PDCD4, FNDC1, SLC2A3, EEF1D, UST, GBF1, CD38, RHOBTB1, LIMA1, TBC1D9, ITGB3, KCNAB2, P2RY1, CKAP2, MAD1L1, MNMIP1, MAPK8, FNIP2, PLEKHA4, PDE4D, EMX2, PAX8, NRP1, SERTAD4, RPL35, JAG2, FERMT2, ANGPT1, AMOT, RPS15A, L1CAM, COL3A1, BCAR3, ITGB1, PTPN23, SLC20A1, AP1S2, PDLIM7, NR3C1, ACSF2, GHR, SLC35A2, LAMA3, TMEM100, HMOX1, USP12, TNIK, TMX2, PTPRG, FNBP1, QDPR, HBEGF, HADH, WNK2, TRIP12, TMTC2, LRCH3, AK5, MET, CAP2, RARA, TNFRSF19, DISP1, EDF1, ARHGEF40, IFNGR1, TLN1, YWHAH, PRUNE2, SACS, VAV3, BBS2, PLD1, KANK2, ALPL, GDNF, FHL1, GJA1, DIPK1A, ITGA6, AKAP12, CXCL8, PLAUR, VASH2, PRIMA1, TLE4, CCDC9B, SMOC1, EEF1A1, STC2, ZNF76, MOGS, RASD1, NPTN, SOX4, SNX10, PLXNA4, ZNF852, ADAR, DUSP5, AHCTF1, RAD21, EFR3A, NECTIN3, PARK7, MAP3K5, TNFRSF12A, CAVIN1, AREG, ARHGAP18, MACF1, LATS2, SMAD1, NES, LTBP1, AMOTL2, FLNC, NR4A2, EHD4, PDIA4, IRAG1, KSR2, ACSL3, RPS27, DUSP6, GNAI1, EMD, PEG10, FLRT3, ROR1, GADD45G, NUCLEOLIN, MEX3B, SSBP2, COX4I1, TDP2, KATNBL1, ARHGAP21, SDC3, USP47, PIK3R1, YPEL5, TSC22D1, RAB5A, CDK14, SEC16A, ITGA3, MCL1, ISOC1, TRPC4, TPM1, SYNC, ATP2B1, TRAK1, GOLM1, PLS3, SH3RF3, PHLDB1, NIBAN1, PGR, PRMT5, NPR3, LOXL3, C11orf24, MEF2D, DEF6, EIF5, MEIS1, SCYL2, KANK4, GPCPD1, SLC39A7, MYO1C, PROCR, CCR7, PTP4A2, KSR1, ACTN4, ERBIN, RUNX1, WLS, SLC6A6, DKK3, RFTN1, RPS6KA1, SLC4A7, AKAP13, CAMK2A

Column: 41598_2022_24790_MOESM4_ESM.xlsx-In_vitro_vs_In_vivo-Unnamed_4
Caption: intersection, as well as details regarding functional terms identified, are described in Supplementary Files **3**  Supplementary Information 4
Genes (1447): NYX, SIAE, ATP8A2, COX17, DACH1, GTSE1, SDCCAG8, IFITM10, INPP5J, SFXN1, CASP3, NPL, ALDH3A1, FAM220A, ALAS2, CYSLTR2, ERCC4, ARFIP2, DISC1, RTL6, GORASP1, CDC25A, SNX5, C1GALT1, UCK2, CNTFR, PDE7A, MYCT1, KCTD20, PNPT1, SMAD7, MT-CYB, MEOX1, SUPV3L1, RMND1, PLBD1, MXI1, MCM4, FUOM, CAVIN2, FAM167A, PAPSS2, RHOV, NCF2, NUDT2, FANCE, SH3BGRL, ICAM4, MAPK4, HENMT1, ADAMTS19, METTL1, TIMP3, SVIP, PHETA1, PTGS2, DDX39B, DDIAS, FAM167B, VDR, LUC7L, APOLD1, CLCA2, PLPP6, ST6GALNAC2, LMBR1, ANKDD1A, ILDR2, TRIT1, HHIPL2, NUDT5, BHMT, PLXNB1, KLC3, GALNT7, MMRN1, ADGRG1, BRCA2, SARDH, MRPL49, CENPO, PRMT9, CEACAM1, SLC17A9, KLHDC8A, NGFR, CENPM, SMCHD1, ULK4, WNT2B, RILPL1, ANTXRL, NKX3-1, SAPCD2, LCLAT1, SLC2A4, SLC5A8, NET1, GRIP1, IGFBP6, ZNF619, FOXRED2, DEPDC7, SEC61G, RAPSN, ANKRD66, FAM193B, CA14, LMF1, ZNHIT3, MT-ND1, ADGRL2, CHCHD10, FUCA1, SLC19A2, GDA, ANGEL1, MAX, SSB, CCDC33, TNFRSF18, HDDC2, RTKN, LPAR1, ERG, MMP3, NPY, RUVBL2, CYP27A1, TAX1BP3, RDH11, GRTP1, GPX2, TMPRSS4, SLC25A38, RNF44, KRT10, BST2, FKBP1B, RFLNB, FZD9, HYCC2, TGFBR1, PRELP, HSD17B6, EXOSC9, RHBDD1, GCSH, TTC39A, TANGO2, PDE6D, RGCC, SNRNP70, BICD2, FMOD, TM2D2, FAM13A, LUC7L3, NSD2, SERINC1, CEP95, SDHAF4, HSPH1, NPR1, PFKFB2, TMEM37, OTUD1, RAB11FIP5, KHDC3L, GPR176, FLOT1, NPPC, KNTC1, FBXO5, ANKRD39, PIMREG, ANK3, TNFRSF11A, DNAJC21, MCF2, SLC13A4, SLC39A8, CHTF18, SMCO3, MTFR2, USP22, CLCN5, PRLR, NDE1, VASH1, SGCG, CDK1, SIRAL1, GAP43, KIF18B, PDE6H, SPP2, ATCAY, KIF12, MT-ND3, TSPAN12, MCM3, SLC19A3, CHRDL1, KLHL42, JAK1, WHRN, PTPN6, CENPU, MYRIP, ATOH8, SLC22A4, TONSL, MTERF3, MAD2L1, MT-CO3, NOD2, ETV6, BACE1, ALDH3B1, IL1RAP, RHAG, QSOX1, TMEM150C, CSRNP1, HIC2, C22orf31, LIN9, NAP1L1, FARP1, ITGA4, NFE2L1, LAMP1, AADAT, EMC1, B3GNT7, SH3YL1, FAM124B, TMBIM6, LGR6, FAM162A, NALF2, CDC50A, CNDP2, ADAMTS7, PAOX, CIT, PHOSPHO1, NOL9, COL7A1, HMGN2, B4GALNT3, HSD11B2, ODC1, SPTB, REPS2, PRKCD, ERCC6L, MFNG, MITD1, GATAD2B, TAF15, CTTNBP2, CYP24A1, OSTM1, ARHGAP29, FSAF1, BRCA1, GNB5, DSTYK, C1QTNF6, CNTN6, TMEM45A, PNPLA7, CDH22, PALM2AKAP2, MARVELD1, FMO4, TAFA4, MIER2, NOP2, SNX27, DDIT4, CDHR1, KCNMB4, E2F7, INCENP, ORC1, MYO5B, RASD2, GALNT11, MFAP5, SASS6, ISM1, FAM131A, ZNF444, AKT3, SIK2, ARMC10, ECM1, PGF, C11orf52, ETNPPL, MT-ND4, CTH, SEMA3G, VAT1, APP, PSMC3IP, DNAJC2, PLK4, PLCG2, DNASE2, TTLL11, PEX10, BCL6B, USP35, TFCP2, SPATA24, CNTN2, MXD4, PGCKA1, RASSF4, LRRC17, FAM107A, TRAM1L1, UNC5B, HMGA1, HAND1, ELMOD3, RBBP8, GABRE, CST3, CEP85L, ATP2A1, PMEL, CSF3R, AUNIP, DCAF5, DAPK2, CARD10, LONRF1, KIFC1, PAQR5, GCM1, DNPH1, RSRP1, DEPP1, TROAP, FOXO3, SPC24, HOMER1, PGAM2, COMP, FARP2, RCCD1, ZNF746, GSTZ1, ACOT6, UNC119, PNN, CNNM4, PCDHGC5, PECAM1, CSF2RB, ST8SIA1, SNRPD1, BTN1A1, TTL, CPED1, ELN, PLEKHM2, VSIG4, CMTM8, AMFR, RETSAT, AIPL1, FANCI, ARHGEF39, SLC23A1, RAB38, SLC4A1, FGF18, INSYN2B, NR0B1, CDH17, DGKG, BMP7, KCND3, HGSNAT, POLA2, DEPDC1B, CKAP2L, BMPR1B, H2BC18, DIO2, EZR, C5AR2, PREX1, CCL14, ESPN, A3GALT2, TPX2, FAM180A, NTSR1, POFUT4, EFCAB11, CFAP54, LDOC1, TPRG1L, LCN1, NCCRP1, SEMA5B, ABCC9, SLC25A2, TSPAN8, SLC31A1, SLC6A2, GCNT4, HAUS1, ARSB, CHURC1-FNTB, SLC8A1, KNSTRN, IKBKE, CNNM3, MPHOSPH10, GIPR, SH3GL2, EBI3, TBX10, AMIGO2, AHSP, AP1B1, TAC1, PSAP, PCSK4, NUP50, KBTBD6, BCL2L12, JMY, APOD, RASL10B, PRSS56, S100A2, TNK2, MPEG1, GYPA, SCD5, MANBA, MELTF, FBXO32, COQ9, LEPROT, LIPC, FANCM, GDPD5, SNRPF, GPC1, PROM2, HKDC1, KIF15, XDH, ALDH1L1, FGD1, INSYN1, EXO1, RASSF2, TMEM26, PACSIN3, DOK5, MASP1, TULP4, AXL, HTRA1, NPC1, NUDT16L1, ADM5, AMMECR1, NR1H3, TFB1M, GLB1L2, RBL2, RAD54L, TMEM200A, HSPA12B, ADAM22, GPER1, LEPR, B3GNT5, MKI67, POFUT3, TBXAS1, EPB42, LAPTM4A, ESPL1, CYB561, AGFG2, KLK1, CDC42SE2, MT-ATP6, HACD1, ANKRD44, CD44, WARS1, FGD5, AMD1, KIFBP, KYAT3, PHYHIPL, ADH5, HUNK, RACGAP1, ADD2, KLF4, IGFALS, TRMT13, TUBA1C, NIPAL3, SPARC, NEFH, IGFBP3, CBX2, PIGT, NCAPD2, ENTPD3, DEGS2, MCM5, ANKRD9, ARL9, SERINC3, KIF20A, CCND2, CDC50B, ALDH9A1, ZNF789, TMEM120A, SPTA1, METTL21A, TMEM86A, RAPGEF5, VANGL1, NKAIN1, DLGAP1, CTSA, SPHKAP, PRRC1, MPP2, MCM7, CDC6, FAM163A, PPARD, ESCO2, EFHD1, UBE2C, SLC7A8, VIPR1, PDGFRA, GPR146, ZFP90, SLC2A5, GNG12, CCHCR1, C2orf72, SNAP91, PHTF1, CENPH, HS6ST2, WNT3A, RAB24, NHS, FASN, SGO1, GLIS3, PCLAF, ADAMTS2, SEMA4C, PDSS1, AQP1, TMEM248, ABTB2, MMP11, CBFA2T3, USP2, CHRM1, SDC1, EML1, POLE, CD52, TPPP, UBE2S, LPL, B3GNT9, PRRC2B, TUBB4A, SLC34A2, DIPK1B, TGFA, PYCR1, S100A14, MGST2, SUMF1, ICAM1, MCCC1, FOXJ1, TRIM36, MED12L, BPI, CCK, TESC, RAPGEF4, HNRNPA2B1, LLPH, LPCAT2, RGS6, ZNF853, TMEM204, CNTNAP4, ASTN2, LRCH1, DRAM1, TBC1D7, MIX23, RAB19, TPST1, ITFG1, MAP4K1, KIF11, HRCT1, AURKA, ITIH4, PTPRB, STXBP6, SLC25A29, UHRF1, ABCB11, NEURL2, AVIL, BBOX1, ADAM9, RASA3, SUSD6, TMEM71, CIAPIN1, CHRM4, MAP6, TPP1, FBXW8, RGMA, IQGAP3, CCBE1, SLC39A14, CD163, CALML4, JPH1, SLIT3, SLCO4A1, NOL10, GK, EGF, LSM5, BCAS1, LRRC8D, MMP13, FILIP1L, ELL2, ZNF711, CASR, NOTUM, MPC2, RAI1, C6orf141, ILDR1, SPC25, TMEM132C, SCARB2, SEL1L, ST8SIA6, PCYOX1, FOXM1, MRPL24, TCIM, RAB30, MATN3, MT-ND2, PM20D1, EIF4G3, PLET1, CCNI, PCOLCE, ZNF689, TMCO1, LIX1, TMEM38A, PAM, AK7, SNN, POC1A, ENDOD1, HBM, DMGDH, KRT71, HMGN3, SAP25, AIFM3, KIF22, TICRR, NRSN1, TBC1D2, PARM1, SLC31A2, FOXJ2, MGAT1, C19orf12, SACK1D, ARHGEF28, VSIR, F2RL1, ISYNA1, EYA2, CMTM6, NUMB, ZNRF3, UPB1, TMEM176B, METTL18, SLC16A12, CDKN2A, TCTN2, GPR132, NUF2, SLC6A13, USH1C, HAPLN1, ZBTB34, COL12A1, CDCA7L, PID1, PAX4, NDST3, ADGRA3, FADS2, CXXC4, TSPAN11, C1QTNF1, TBL1Y, CHST12, CGN, VOPP1, CLUH, HLCS, SCN3A, PLCL2, UMPS, ERBIN, KIAA0513, SLC6A4, SLCO2A1, PRR11, EDA, CAVIN3, LMO1, RIMKLA, FRZB, MINDY2, RERG, VPS13D, GIMAP8, RPL37, NCAPH, CENPW, NEIL1, STEAP3, SAMD12, MGAT4A, DENND10, CERS2, SERPINE1, NAPEPLD, GGA2, CEP78, DNAJB11, BRIX1, COQ7, RPGR, PLBD2, ACHE, CRY1, MAN1C1, MAGEL2, MRPS28, RAMP3, PLXDC1, COL25A1, TTLL7, MAP2K6, PTGFRN, EID2, NUDT16, FAM111A, APMAP, NPAS2, NECTIN3, STIM2, KNL1, GAD1, DERL3, GPR83, GPR108, KREMEN1, SLC52A3, EFNB2, TMEM108, XYLT1, CYBB, MYOM1, ATAD2, HASPIN, CDK7, CDC7, AMPD3, CFD, PHYHIP, P3H2, SLC36A1, ACKR2, RECQL4, MMP1, IL33, HPGD, SLC15A3, PTPRN2, SDC2, OIP5, PTRH2, FAIM2, ADRB1, ZSCAN18, UBE2T, VAT1L, NDUFAF2, TP53RK, FBXO21, ALMS1, TEX12, CBR3, SPRED1, GPR156, GPC4, DAP3, TRAPPC6A, SACK1C, CUX1, GM2A, EIF3M, FGF11, NUFIP1, HAPLN3, CMTR1, DCP1A, SCMH1, TTK, SRSF7, ACCS, TESPA1, MPZL1, RHD, CDH3, CGREF1, CCNF, RHEX, COMT, ATXN7L2, MBOAT2, ZSCAN30, SNRNP35, CEP55, PPARG, SLC67A2, CCM2L, TEK, SLC30A3, GALNT6, MANSC4, SLC35A2, MKRN2OS, BICDL1, CA13, FIGN, CENPA, DDHD1, STXBP4, CCDC80, TEX2, TSKU, MAJIN, BIRC3, MIIP, ADAMTSL4, B4GALNT4, NDUFS5, NOL6, LRRC8A, GLDC, TLR5, PMM2, CCNE1, PPP1R26, HRH3, HAUS8, ZDHHC7, MAP3K3, BTNL9, RPH3AL, DENND2D, WNT4, HVCN1, CTSF, DCBLD2, ORAI2, MASTL, RRM2, CFLAR, TXNDC16, CDCA8, CDON, PRX, RCC1, CASTOR1, GEMIN6, ACSS3, APPL2, FBXL13, CYBRD1, NT5E, SPINK5, F2RL2, QTRT1, KIF1B, ELOVL6, PIK3CG, FOXO1, PDK3, SGMS2, CHEK2, MND1, BMP6, MTCL1, FYCO1, TCHH, CD164L2, CPAP, TRIB1, MFAP4, PNMA1, CWH43, CCNA2, LRP10, MXD3, STAU2, DHCR7, SFRP5, STRC, RAD51AP1, SLC43A3, EEIG2, UBE2J1, SPIRE2, ZNF215, MATN4, RTP2, DPEP1, PIM1, SMOX, MOGAT1, CCDC167, RNASEH2B, EPHB1, ANP32B, EEIG1, THBS4, MYLK3, GMPR, FBP1, MED6, WNT9A, SEMA3B, FANCD2, MEGF10, FOXO6, KRT20, SDK1, C9orf40, PKDREJ, PROSER2, NCAPG2, SHROOM4, FOXR1, WNT6, TIMM29, PPIG, MIS18A, CKS2, CYBA, ECEL1, DLG2, ADAMTS16, LMNB2, TMEM132A, THOP1, NLRX1, SHISA3, ACAN, INTS8, RAD51, SLC1A5, CCDC163, ENAH, GGH, DLX6, BPIFB4, BMP10, FIGNL1, CEP295NL, GINS2, DLX5, GPR137B, MCM2, CDC25B, ARSG, MRPL32, TEAD1, GNA13, MT-ND4L, SLC12A5, C3orf62, COA7, DSN1, FAT1, BIRC5, HDGF, TRMT10C, GAR1, DRP2, ZNF319, UGCG, NYAP1, PLTP, C1orf115, AMIGO3, HES4, RAD18, KIAA1191, DOCK3, MRPL21, ITIH5, CP, GRAMD2B, CMTM7, SMARCD1, PPP2R2B, APEX1, SPMIP6, ZNF214, ZW10, CORO2B, LRMDA, EFCC1, VAV1, GXYLT2, PLXDC2, TXK, ELF5, PAPSS1, PHLPP1, PTCH2, GFRA3, FAM219B, SYNGR2, E2F8, LGMN, FGF23, WDR48, VEGFD, PANX1, HELLS, ANKRD24, MCFD2, CINP, EXOSC8, SELL, RCBTB1, TENT5B, RDH13, WDR62, AANAT, CCDC150, MID2, CRYL1, RDH12, DMTN, ART3, RSBN1, DNHD1, WBP2, LRRC45, IL6ST, PCK2, CCNH, LSM6, CHRND, WSCD2, FXYD4, SH2D3A, DOK4, CCNB3, THOC1, DBI, DRD1, FAM241B, LARGE2, SESN1, NASP, NTRK3, TACC3, PTPRM, STIM1, FADS6, EMILIN2, MAPKAPK3, NBAS, OTOR, ZBTB7B, MAML3, NUP210, KYAT1, AIFM2, SELENOP, PRPS2, MCM10, TRAIP, INHBB, PIP5K1B, GPR107, TLL1, PPID, ADCY5, MYCL, NRIP1, RD3, APBB1, RASGEF1B, USP44, IGF1, COL4A3, HNRNPD, ALB, FEN1, LRP4, ACP2, FGL1, PTGER2, SLC26A11, UNC5A, TEFM, PAMR1, CA2, TMEM119, HPSE, RNF13, BOK, MGLL, IRAK3, ST6GALNAC6, PRTG, PLEKHM3, OSR1, ASZ1, EPHA1, ETFB, FBXW2, DNAJC7, AQP8, ENC1, SORL1, RFC4, WBP1L, CARMIL2, SECISBP2L, ECM2, GEN1, DUOX1, DBX2, LRRN3, ADORA1, DUSP2, MMP9, KL, CUX2, ADGRD1, ADAMTS9, PKMYT1, RBP7, KLHL24, TMEM150A, LAPTM4B, CNPPD1, ECHDC1, KNG1, TMSB10, CHEK1, MERTK, PROSER3, ETV4, SNX29, ABCB9, MISO1, REV1, COL27A1, GALNT10, E2F1, GRB14, MELK, CCDC3, KIF5C, POLR1D, OMD, DIAPH3, SERPINB10, NPTX2, METAP1D, RCN2, PPIH, HMGCS2, CDCA2, ROPN1L, CPPED1, CELSR3, CRYBG2, HECA, STAM, GABRB1, CMAS, ERP29, NECTIN4, SLC47A1, IGF2BP1, NUDT4, VRK1, SDF2L1, TAPBPL, ORC6, NAALAD2, LAMP2, EMC10, GSDME, BICRAL, TSTD1, GMNN, TCP11L2, SLC8B1, ENPEP, TIMP4, RAB7A, CREB3L2, PTAR1, RBPJL, TENM3, ISCA1, CD209, MTMR6, HEMGN, LYVE1, MT-ATP8, PRIM2, PTPRN, IDNK, CA8, BARX2, ECH1, TOM1, KIAA0040, RASSF3, CRACDL, LDAH, KIF2C, CDKN3, TGM2, ADAM10, LYRM4, TMEM125, NFIA, HSD17B13, RANBP1, SLC15A1, SHMT1, FZD10, NEK2, VWA7, DUT, APOE, BCL2L14, HPDL, SLC24A2, ADAMTS15, CARMIL1, AP2A1, ATP5MC1, DDX39A, EMP2, TMEM126A, STMN1, ACYP2, DNAJB13, DHCR24, BHMT2, STRN3, CYB5R1, TIMM8A, P2RX1, RSPO2, MRPL39, ORC5, ADRB2, MTHFD1L, ATP6V1C2, SPTLC3, PIF1, ENPP2, EPAS1, RGS16, CENPI, MACROH2A2, NUDT14, BCR, CLSPN, FAXDC2, UPK1B, SLC35D3, MSX2, IQSEC3, SNRPA, ARHGAP24, DYNC1I1, GTF2B, PIK3IP1, LIPH, TSPAN33, TRMU, FAM53B, TIMP2, ATP6AP2, HSPA13, CAMK1G, CDC25C, SCD, SAP30, NOP58, LEO1, GALNS, LSAMP, SPPL3, SLC9A1, WFDC1, B4GALT5, DHRS7, ANKLE1, OTOG, ACSL5, MMP12, TMEM43, GDPD3, MYBL2, ADAMTS18, SPAG9, CENPN, PDLIM4, SLC2A12, ITCH, DGAT1, SLC22A5, FLOT2, FZD7, OTUB2, HORMAD1, LSM7, DEF8, C1R, ITGB1BP2, ANGPT2, OCA2, BUB1, H2AX, SLC9A2, COL4A4, ZC2HC1C, F8, BAD, SLC7A2, SGK1, NOTCH2, ABHD4, DES, PITPNM1, LTBP3, PGPEP1L, RPF2, FBXO31, CPXM1, CABP1, MRPL19, ACKR1, CDCA3, KLHL38, LDHD, B4GAT1, COL9A1, PFN2, GAS2, ARHGAP27, TNNC1, SUCLG1, DNAH17, NCAPG, RCOR2, BCAS2, PLCXD2, STX7, CLTA, EXTL3, RWDD2A, PTP4A3, SNRNP48, RAB25, MBNL1, CCDC47, SORD, TPMT, STIL, FANCA, RND2, SKA3, BTBD3, LIMD1, POSTN, EML5, CBX5

Column: 41598_2022_24790_MOESM4_ESM.xlsx-In_vitro_vs_In_vivo-Unnamed_5
Caption: intersection, as well as details regarding functional terms identified, are described in Supplementary Files **3**  Supplementary Information 4
Genes (438): CHMP2A, FMNL3, DYNC2H1, SPEG, GSS, ERGIC3, DHX33, EIF3G, CABLES1, EIF2AK3, NCKAP5, SLC38A5, SNRPG, IL16, RRBP1, CKB, PIK3CD, COPA, BBX, SEC61A1, RIPOR1, PSMB6, TRAPPC1, SHMT2, GFPT1, RPL9, GNA14, RMP64, RACK1, ATP6V1B2, PPIB, ACTN2, GPR153, PROKR2, POFUT2, C6, ACAP3, ASNS, SLC25A35, PTGDR, RBM12, ORMDL3, RAPH1, U2SURP, GREM1, GAPDH, TNFSF15, TXNDC11, DYNC1LI1, GRK5, RERE, SRPK3, RPL8, FKBP10, ADORA2B, OSBPL5, SYNGR1, TYSND1, RPL35A, THBS3, BMP4, SLC29A3, MYRF, MAP7D3, COL14A1, PCK2, TMEM190, OAS2, FABP3, PLPP3, KARS1, UBE2M, CAMK2G, ALDH7A1, CFAP161, POLH, EOGT, PGAP6, UBA52, ANAPC16, TP53BP1, CCDC34, OLFML2B, CXXC5, MPLKIP, ARCN1, QPCT, ENTREP1, SQSTM1, HMGN1, IRF2BPL, SEC13, ATXN1, MITF, B3GAT3, ATN1, MYC, ETV4, LUM, BLZF1, WSB2, PROX1, HR, SSR1, DAPK1, SCG2, CYCS, IL13RA1, PCMTD1, MGAT3, PRELID1, RBMX, PLXND1, ZSWIM4, DDX3X, TRAF3IP2, STARD13, RPL19, AAMDC, HNRNPA3, ZFP36, ATP5PB, GATAD1, PGRMC2, ADGRE5, ABRAXAS1, POLI, DSP, RPS12, KHDC4, TAX1BP1, AARS1, TOP1, PGS1, BNIP3, RPS3, MORF4L2, DLGAP4, ATF7IP, TVP23B, CKAP4, TCAF1, BEND3, GMIP, TMEM214, DNAJA4, CAND2, ARHGEF25, ENSA, PSAT1, NCAPD3, MVB12B, ADGRG6, FOXF2, SIPA1L1, ZC3H12C, ABL1, CPNE8, ABCF3, EFTUD2, ACAA2, RNF38, ZNF516, ABLIM3, AKR1A1, HSP90B1, HIC1, HOXD3, LRRC75A, ZBTB2, DDB1, ATF5, SEC22B, KLHL22, TP53I11, RPL3, JOSD1, MIOS, WIPI1, AHDC1, TUBB3, MAN1A1, DIP2B, AGO4, CSGALNACT1, RAI14, LMAN2, EIF3D, MTSS2, RAB11B, HSPA1L, SLC45A1, RBM45, CACNB3, PRMT3, CHID1, CSRP1, NDUFA13, PPP1R18, PLA2G3, ZFP36L1, SF3B5, USP8, EIF2D, RUNX1T1, GORAB, NBEAL2, IFT122, ENTPD7, TEX30, TMEM87B, PDIA6, IL34, NUS1, ZNF462, ALKBH5, HSD3B7, BOC, DMRT2, PLCB1, MYOCD, TARDBP, TM9SF4, GOLGA5, MOXD1, RPN1, ARSI, TIMP1, LASP1, HAND2, RPSA, SCARA3, GPNMB, PHF23, PTPN3, CREB3L1, PARP3, ASPH, VASN, HOXD8, IGSF9, P4HA1, COPS6, TBL2, EXOC1, NGRN, MAP3K7CL, PLEKHA6, LONP1, UAP1, TRMT112, ATP8B2, DPYD, RTN4RL1, TBC1D17, PRAF2, DHRS13, RAB3GAP1, HDLBP, RASA2, FCHO2, ALDH1L2, LACTB, FAM184B, PA2G4, WDSUB1, SPTY2D1, BCLAF1, MEIS3, AP2B1, SELENOW, GFM1, SRGAP3, CCNL1, TLR2, DBN1, DSC3, COQ10B, PGD, ADAMTS12, BICD1, CDO1, GPRIN1, MUS81, MEA1, NIBAN2, TMEM165, ADAM12, TP53I13, GJB3, ZNF532, TRAP1, IGDCC4, NHSL1, CHD3, FXR2, TIPIN, DVL3, MAT2A, CTIF, RPS17, NACA, RBBP6, THRB, NGF, EIF3B, SYNPO, TSPOAP1, DGKQ, GOLM2, PTMA, PDGFRL, GTF2A1L, RTL5, MTMR10, SLC16A3, ANKRD50, GIT1, ASIC2, MAGED1, JUNB, SWI5, SNRPE, DNAJC6, DMXL1, PRRT4, SLC16A1, RHOBTB3, DHRS1, NECTIN1, GRPEL1, RGL1, GOLGB1, VAPA, WEE1, HTRA3, VDAC2, RPL7A, SARNP, MAP4K3, PRMT1, ITGAV, PLXNA1, ARHGAP17, SCCPDH, CCL2, MAP3K8, AMZ2, MAGED2, PDAP1, ARL13B, SEMA7A, RND1, RLIM, XPC, ZRANB2, TMED9, ERF, TWIST2, EID1, FZD2, SSR3, TOMM6, TRPV2, EVA1A, EEF2, MDFI, IP6K1, C11orf68, BLCAP, RPS27A, CSRP2, MRPL20, ESYT3, SOCS6, WWP2, IFT20, AFAP1L2, SHOC2, NMT1, BCL2L13, TP53BP2, TRPS1, ARID1A, PARP14, SLC7A6, VMP1, CLSTN1, LYN, HSPB1, ERMP1, LRRC59, MCM6, GARIN1A, CANX, EPB41L4B, IER3, ADAMTS10, ABHD2, GJC1, GPI, PGM1, MALT1, HYOU1, SART3, BCLAF3, DHTKD1, SLC30A2, MGAT4B, SREK1, ATP5PF, HSPA5, JUP, PLA2G7, LARS1, LZTS2, ZNF536, VCAN, MANF, ADAMTS14, SDHB, SLC44A1, NIPAL2, DOCK6, TMF1, SNRPD2, CTNNB1, GABARAP, FGD4, SEC31A, ROBO1, TMEM184C, HOMER3, IFNLR1, IL27RA, GANAB, NISCH, IGFBP7

Column: 41598_2022_24790_MOESM4_ESM.xlsx-In_vitro_vs_In_vivo-Unnamed_6
Caption: intersection, as well as details regarding functional terms identified, are described in Supplementary Files **3**  Supplementary Information 4
Genes (302): PARD6B, MAN1A2, MYO9A, HACE1, SYNE2, TFE3, STAG1, SLC6A9, SFXN2, ANKRD11, PLEKHA8, ATP2B4, NPY1R, FBLN2, BMP2K, HNRNPL, TRIM9, CEP192, MAP4, PITX1, RASAL2, DIAPH2, IKZF5, ENO2, CDK19, TERF2IP, RASA1, VLDLR, RDX, ATP11B, GLO1, CENPC, RAB37, ARHGEF2, RAB3A, AGRN, MACROH2A1, CD70, SMC5, RESF1, NDC80, SLC25A12, SLC35F6, MYBBP1A, ARHGEF37, TFG, CREB5, CEP170B, MLX, BAZ1A, ELOVL4, CELSR2, ARSA, GAA, PHB2, CCDC102A, PFAS, RPS21, TLCD1, FAM135A, PACSIN2, CLCN6, RNF2, ZDHHC12, ZBTB1, RBM11, PDS5A, FRYL, TASOR, CAPRIN2, ZNF326, PRKAB2, CYLD, PCDH18, HERPUD2, SYDE2, CCSER2, ELK4, CH25H, BMP1, BCL9, SLC3A2, PTPN13, RAB7B, KLF12, TRPM7, FAM13B, CERS4, CREG1, IQGAP1, B3GNT2, SLC25A37, ZNF365, ST7, PIDD1, VPS13A, DDX41, HMCN2, CNN3, SLC25A16, WBP1, HOXD10, NR2C1, PM20D2, QKI, TNPO1, PPP3CB, CSNK1G3, RALGDS, ECPAS, KIF13A, YIPF3, TTC14, SOS2, CDH2, DAAM1, STARD5, PLEC, SMG1, DYRK3, ZNF394, PPP2R2A, SMG5, NF1, KIAA0930, CCNG2, CNP, MSANTD3-TMEFF1, ESF1, DOCK7, EEA1, MTMR3, TSC22D3, MYCBP2, HOXA1, CDC37, SREBF1, ATP6V0C, USP6NL, CEP350, VPS54, B4GALT6, SPATS2, RALGAPB, ADAMTS6, SP4, DLG1, PKP4, ZNF318, SBF2, RAP1A, SLC14A1, GCLC, NUP214, ABCC1, SPIN1, MT-ND3, RASSF6, SCAF8, BZW2, SEMA3F, TECR, NDUFV2, GDI1, C1S, HEATR1, TBC1D4, CHAC1, SHFL, DNMBP, PSTPIP1, WASHC4, CCNC, EDEM2, GAN, TRRAP, PRKD3, ARMH4, MECOM, HSPB6, HAUS3, ATP2A2, PPP2R3A, EIF3K, SLC25A13, TNPO3, NAMPT, PLXNB2, PTPN11, PRUNE1, DEPTOR, DDX17, SLC7A11, PBX3, ZNF827, EXOC5, PNPLA6, ZNF655, TMEM218, RBFOX2, PSME4, DIO3, GULP1, SSC5D, RPS6KC1, PARP8, EIF4A3, LUZP1, CAPN2, CPSF6, NR1D2, MEF2A, CEP170, ZFYVE9, INTS6, SPG7, EPC2, SGK1, GCLM, COL5A1, SRPK2, APCDD1, MANSC1, PRKCA, SLC9A6, RSL1D1, ACVR1, DOP1B, LARP6, TACC1, LRCH2, GAB2, INPP5A, PPP3CC, DZANK1, IMPA1, MAOA, EVPL, XPOT, CHRD, SCARA5, MAPK9, DCN, PRKACB, TLE3, NME1, GABPA, ESRP1, GRID2IP, SPECC1L, PPP4R3B, DNAJB9, PPP2R5E, EVA1C, GRB10, HAUS6, FUBP1, P4HTM, HIPK1, SPTAN1, IDH2, DNASE1L1, AP3M1, ZNF850, RNF145, EHBP1, ZFC3H1, ASAP1, ARL6IP6, SENP7, PREX2, STXBP5, ZFAND2A, ESYT2, UBE4B, SLC7A5, RHPN1, PPM1B, MED15, DHX15, OTUD4, LTBP4, BDH1, VPS13B, PKN2, MAP4K5, GSDMD, TPP2, ABHD5, CHPF2, PHLPP2, DENND4B, NFYB, SLC12A4, SGK3, IRAK1, CNOT7, ACOX1, BLTP3B, UBE2D1, CDH6, CTPS1
